Paper: PMC3357406
Source: Rummagene, which extracts columns of genes from supplementary tables. Genes are given as human symbols even where the study used another organism, and not in the table's order.

Column: pone.0037775.s005.xlsx-AC_Genes-Genes_deregulated_by_copy_number_alterations_specifcally_in_the_AC_subtype
Caption: of SqCC progression (Table S3, with potential target genes of these regions identified in **Table S4**)  Genes deregulated by copy number specifically in each subtype. (XLSX)  Click here for additional data file
Genes (66): SACK1F, ERCC1, RMP64, CDV3, CD160, TM2D2, SPP2, CD9, MPHOSPH9, IGSF11, MAPDA, UBXN7, TBCCD1, LCMT2, ZNF703, DDHD2, NUDT17, PCYT1A, UBA5, GJA5, MRPL3, PTPRU, UMPS, MICAL3, FYTTD1, BLOC1S6, ADIPOR2, CTDSPL2, KEAP1, ACAP2, USF3, ITGA10, RTCB, LSM1, NAA50, RIOK3, ATP2C1, CENPM, ZWILCH, LSG1, MIB1, TIPIN, OPA1, PDZK1, PARP11, S1PR5, PHF5A, MAPK1, EIF4A2, CDC40, NSD3, TOPBP1, ATP13A3, PPP1R2, ASH2L, SBNO1, PITPNB, CNBP, SNRPD1, TTBK2, HMCES, BAG4, DENND4A, YBX3, EIF3J, GTF2H3

Column: pone.0037775.s005.xlsx-SqCC_Genes-Genes_deregulated_by_copy_number_specifically_in_the_SqCC_subtype
Genes (429): SMC4, SLCO1A2, ARHGAP26, GINS4, TINCR, DNAJC13, ADD2, RFC2, TACC1, EPHB3, WDR53, GMPS, FBXO45, PELO, STAG1, HS3ST1, COX11, NR3C2, IGSF11, TRIM52, ACTL6A, MCHR1, PRDM2, DNAJB11, CYP2U1, SRPRB, GNB4, EIF2B5, CLTA, PARD3B, TM6SF1, MYNN, RNF185, STAR, TRIP12, TNPO1, MCM5, DNAJB2, SH3RF1, SORBS2, CLDND1, POGLUT2, MB21D2, CDC45, TOMM40, PPM1L, FBXO11, RUFY1, MFSD1, BDH1, LRP2BP, RPL18, TPI1, ZNF280A, DIP2A, MELTF, ELMOD2, GPRC5D, MIEF1, LRRC58, SPTBN1, WDCP, HMGXB4, ACTR2, DCUN1D1, CD9, NDNF, FSD1, P2RY1, MSH6, IL6ST, PHB2, CYP4V2, CIP2A, SH3GL3, FBXO38, SLC9A9, RECQL, SNRPB, OSBPL11, TNPO2, GAPDH, PDGFC, CFI, CHAC2, SNX25, DNAJC19, TCF3, SETD7, EEFSEC, ANKFN1, A4GALT, DENR, FOXM1, ELF2, ZNF367, BRF2, BNC1, TRIM2, KPNA1, CLCN2, PRKCSH, HMCES, ECT2, POLR2H, CPEB4, RAP2B, GOLIM4, AP2S1, SH3D19, PARL, DAZAP1, RNF13, CSTA, MN1, RYK, H1-10, GRWD1, MAML3, CYFIP2, SEC24D, EXOSC5, NLGN1, CRYBB3, RAD51AP1, SH3GL1, STK36, RAPGEF2, UMPS, SAMD1, EMB, NMD3, MAP6D1, FOXP1, GTSE1, PPP4R3B, NOTCH3, RTCB, TRA2B, FLT3LG, CFAP107, STXBP4, PSMD2, RFC4, SREBF2, RPL39L, CTSO, APOBEC3C, HDGFL3, LTC4S, RBP1, KDM4B, ZNF556, ARFIP1, EHBP1, YEATS2, COLGALT1, PRKCI, GFM1, GPBP1, ANAPC4, FHIT, TMEM41A, TP63, FBXO27, PCYT1A, LARP1B, ABHD18, GPR19, MRPS12, MICAL2, PES1, KLK8, RANBP1, ATP1B3, FCHO2, PIK3R4, DAW1, RBFOX2, SH3BP1, ASF1B, BID, TFG, NRXN1, MRPL47, BDH2, KLK13, SYNGR1, STRN, MELK, QTRT2, RPL35A, RNF168, NUP62, CASP6, KLKB1, YBX3, KHSRP, VPS8, SOX2, TEAD4, SELENOI, DOT1L, RPS17, PRKCE, DLG1, SENP5, PIGX, TXN2, PHC3, BICD1, RAB10, CAMK2N2, TPRG1, CCND2, CFAP65, PSME4, LPP, MPHOSPH9, TNFRSF13C, ABCF3, FAM162A, BBX, FAM234B, ASXL2, PLEKHA2, SCGB3A1, DRG1, PPP5C, LRBA, ACAP2, MAPK9, TCF20, CLDN1, POLR1G, SPATA4, NSD3, IL11, SIAH2, A2ML1, RSRC1, CBR4, AKT1S1, NOP56, RPS15, LPAR5, MED12L, TIGD4, FETUB, RHNO1, SLC25A4, EFNA5, FGF12, RPL28, MAPK1, SHOX2, AP2M1, USP53, PAK2, SNU13, ALG3, TFRC, CDKN2D, LMNB2, MSL2, NDFIP1, ACP6, GALNT10, ZNF148, EIF4EBP1, HNRNPM, BAG4, EAF2, FOXRED2, MCM2, PRAME, ADCY3, EIF4G1, PRNP, COPS7A, TMEM17, COX6B2, TPM4, LGALSL, SENP2, JADE1, MRPL51, MPPED1, KNTC1, MXD1, RUVBL2, PNKD, TMEM144, PANK2, RAB33B, XPO1, SOS1, USP47, STRAP, PHF5A, LGALS7, BCL2L13, RMP64, APOL1, CMSS1, CDV3, ACAD9, SBNO1, MLF2, KPNA4, DELE1, KMT5A, CUL3, S1PR5, TBL1XR1, CHAF1A, FAXDC2, SAE1, DIPK2A, UBLCP1, TTLL1, PPAN, RNASEH2A, RPS27A, EHD3, MAPK12, DHX29, NOAZFP, OR5J2, TBCCD1, PLD1, ERGIC1, POLQ, INPP4B, NXPE3, PTMS, WFS1, OPA1, SACK1F, MUSTN1, FOSL2, PLXNA1, SLC1A5, MIER3, MAP9, IGFL1, LRPPRC, KLHL2, OAZ1, CYP2S1, FAM43A, OTX1, FHAD1, ATP13A3, GCSAM, KLF16, GAS2L1, OTUD4, DDX39A, EIF3K, LRCH3, BLM, KCNJ14, SNRPD2, EIF4E3, CDC20B, ACTRT3, MIB1, NCK1, SPN, SCHIP1, XXYLT1, USF3, TOMM70, SIN3B, TUBA4B, OR7A5, PPM1F, CENPO, PXYLP1, PWWP2A, PRMT1, KLHL24, POMC, ZFP2, MICAL3, CDCA3, LTBR, ETFDH, ATXN7, MAGI1, PPP4R2, FOXL2, RNF7, PDXP, PHLDB2, ENC1, ARMC8, NMNAT3, LSG1, CLINT1, DVL3, ZNF639, APOBEC3B, NCBP2, TOM1L1, GAP43, FYTTD1, ADISSP, LSM4, TOMM22, FBL, ANKRD50, CBX6, UHRF1, RELB, ECSIT, BRD4, SGPP2, FXR1, ILF3, EEF2KMT, PARP8, IGF2BP2, CRKL, ATF5, ATP11B, GLRB, CNOT8

Column: pone.0037775.s007.xlsx-AC_Methylation_Genes-Genes_deregulated_by_DNA_methylation_specfically_in_the_AC_subtype
Caption: genes met these stringent criteria and were further analyzed as subtype-specific epigenetically regulated genes (**Table S6**)  Genes deregulated by DNA methylation in each subtype. (XLSX)  Click here for additional data file
Genes (28): GRB7, THRB, SFTA2, LRP6, NRP1, TM4SF4, MLLT6, TBXT, OCIAD1, CYBRD1, ADGRD1, RAPH1, NUMA1, CDK11A, RNF186, SLC39A4, DIPK1B, RUFY1, DGKD, ARHGEF11, DENND3, RUNX2, SELENBP1, SPATA1, ATP10A, ITGA9, SFTPD, PLA2G12B

Column: pone.0037775.s007.xlsx-SqCC_Methylation_Genes-Genes_deregulated_by_DNA_methylation_specifically_in_the_SqCC_subtype
Genes (293): RAD18, GZMA, PDCD1, CREG2, HLCS, RSPH9, TLN1, ABO, NME5, FAH, TOP2A, SYNCRIP, GM2A, AKR1B10, BCL2, ZC3H11A, SND1, GALNT1, RPF1, KRIT1, OTUD4, RBMS1, SPDEF, ANAPC7, IARS1, KCNQ1, LMO7, HIF1AN, PTGS2, PSEN2, C1orf74, HOOK3, OSBPL5, GPT, MAPRE1, CUEDC1, ZNF44, ERBB3, C11orf16, MVP, KIF20B, DNASE1, CORO1C, CAPN3, MSS51, TMEM45B, LRP2BP, RPS27A, ARHGAP11A, SHOX2, MB, RAD54B, FOLH1, RAD51AP1, EIF1, BICRAL, CIMIP1, DNALI1, ZNF671, ZWILCH, MTNAP1, H2AZ1, RPL35A, JAK1, NPM3, AMY2B, DNAAF4, AOAH, LILRA3, BRCA1, FBXO22, CNKSR1, MRPL51, DENND2C, PDXP, DUT, PBX1, ZNF540, SDR16C5, HECTD4, FBXO27, DLX5, APOBEC4, LACTB2, PRCP, SGPP2, VSIG2, PPP4R3B, SLC25A11, ATP2C1, DST, TMEM61, TWF1, NEK2, PSMC3, PARP11, SNRPD2, TEKT3, BRIP1, HPSE2, MARCHF10, DNAJC12, MKRN3, PARP3, LAMB1, RPL4, PRR15L, FUT3, ABR, SHMT2, YBX3, ACOX2, DSG2, NTAQ1, C1orf87, SPPL2A, PER3, BAG4, RDH12, H2BC9, SLC25A32, FAM193A, BMP1, RBX1, SEMA4F, PCYT1A, PLEKHB2, PNISR, KIAA0319L, NDUFA9, NME1, PIGR, EIF6, ALDH3B1, NEIL1, RSRC1, SLC44A4, SMPD3, ATP6V1C1, CYFIP2, SRI, SHCBP1, HNMT, EPS8L1, C12orf60, ARMC8, DR1, TTLL6, SH2D2A, RPL32, PIK3C3, CFB, RELB, GLRB, MSI1, CFI, THOP1, ADAM17, TLE4, ZDHHC21, CAPN9, PPM1A, PLA1A, NAE1, FOLR1, CILK1, C3orf18, RAB35, SAE1, RAD51D, H1-3, SIAH2, CAD, CPM, SNTB1, FXYD1, CDC27, ASIC1, SPTBN1, SKP2, LTC4S, SNRPB, ZDHHC12, RGS17, ANK3, BRF2, PPAN, DNAJB13, ZNF471, PRDM2, BLZF1, TJP3, UQCRH, CFAP45, MRPS30, KLK13, STX6, ZKSCAN7, PCMTD1, GFOD1, CIDEC, THUMPD1, TRA2B, CMSS1, MST1R, FHIT, BCAS3, CYCS, NFIX, MGME1, CMC2, ZNF207, KRT8, PSMB7, TNKS, USP54, RNF185, CAPZA1, NCK1, ALAD, RPH3AL, PPME1, CAPS, NPM1, PHYHD1, NOC3L, GSDMB, PTTG1, PDXK, SNRPN, STX12, ELF3, KAT6B, LRMDA, PEG3, UBA6, JAKMIP2, HAUS6, RNGTT, CCDC17, EIF5A, RPS24, SPATA6L, MC4R, FANCD2, AKIRIN2, TMED6, ANPEP, LONRF2, HOXC4, CKMT2, EXD2, CHORDC1, GSTO1, BRI3BP, CNOT9, SVBP, RPS19, VAV1, CD47, SF3B3, ATP9A, ITGA5, CD3E, TRUB1, DCST2, KLK1, RGS20, HCK, GJB6, RACGAP1, HDAC11, LANCL1, MBD1, TFF3, ORC1, KIAA0930, RECQL, TNC, ADGRF5, PSMD11, TEKT2, EXOSC5, MTPN, MSANTD3, ASPM, HIPK2, JPH1, E2F1, CHEK1, SCNN1A, ACAP2, SIRT1

Column: pone.0037775.s010.xlsx-Table_S7_txt-Gene
Caption: we combined the subtype-specific gene lists derived using the two analytical approaches described above (**Table S9**)  Genes demonstrating concerted genetic, epigenetic and transcriptional disruption in SqCC. (XLSX)  Click here for additional data file
Genes (37): RPS27A, SNRPD2, PPP4R3B, RSRC1, TRA2B, OTUD4, NCK1, PPAN, FBXO27, FHIT, SNRPB, RECQL, EXOSC5, BRF2, SGPP2, YBX3, CYFIP2, CFI, PCYT1A, RNF185, SHOX2, BAG4, LTC4S, PDXP, ACAP2, KLK13, MRPL51, PRDM2, RELB, CMSS1, ARMC8, LRP2BP, SAE1, RAD51AP1, SIAH2, GLRB, RPL35A

Column: pone.0037775.s009.xlsx-Sheet1-symbol
Caption: This is highlighted by seven genes (ATP2C1, PCYT1A, ZWILCH, CENTB2, BAG4, PARP11 and CSDA, **Table S8**)  Genes disrupted by gene-dosage in one subtype and DNA methylation in the other. (XLSX)  Click here for additional data file
Genes (7): ACAP2, YBX3, PCYT1A, ZWILCH, BAG4, PARP11, ATP2C1

Column: pone.0037775.s011.xlsx-g-Unnamed_1
Caption: AC and 46 SqCC specific genes that had significant (P<0.05) associations with overall survival (**Table S10**)  Survival analysis of subtype-specific genes. (XLSX)  Click here for additional data file
Genes (700): ADGRD1, CCDC17, IL11, MRPL47, FLT3LG, PRKCI, MAP6D1, RUFY1, ATP9A, DNAJC12, RAP2B, DYNLT2B, FOLR1, SPATA4, CHAC2, CD9, ECE2, RNF185, NXPE3, DLX5, HECTD4, EIF4A2, ATP13A3, MAP9, BMP1, ARHGAP26, APOBEC3B, PPME1, KCNQ1, GZMA, JAKMIP2, DVL3, SFTPD, MXD1, FANCD2, SH2D2A, PTPRU, PLA2G12B, CSTA, TNPO1, EXD2, ZNF671, IGF2BP2, HNMT, FOXRED2, MUSTN1, PLD1, CTSO, RPL18, FGF12, EEFSEC, BRIP1, SELENOI, SPATA1, RNASEH2A, CNKSR1, PPM1F, SNRPD2, FBXO11, LANCL1, LRBA, AKIRIN2, HS3ST1, MAPDA, LRP6, DUT, ABO, STX6, GRWD1, RGS20, SOS1, DNAJC13, NMD3, EXOSC5, CYP2S1, RUVBL2, ZNF703, SLC39A4, WDR53, ECSIT, RNF13, ZDHHC21, MRNIP, LGALSL, SIAH2, DNAAF4, RPF1, RAPH1, PARP8, SNTB1, LSM1, KNTC1, SVBP, RAD18, LRPPRC, CDCA3, TPM4, SCNN1A, CFB, CDC20B, KIAA0930, COPS7A, PRNP, DIPK1B, SLC38A10, MB, CENPM, GTSE1, ARFIP1, DENND4A, EAF2, DCST2, PSEN2, SENP5, UBXN7, PTGS2, ANKRD50, TWF1, RFC2, EPS8L1, DCUN1D1, PSMC3, NAA50, KPNA4, TOP2A, RAB35, ARMC8, MSANTD3, ZKSCAN7, CNBP, SF3B3, TTLL6, MC4R, EPHB3, FAM234B, FCHO2, CD160, JADE1, GAS2L1, NDFIP1, FAH, BID, NOC3L, CREG2, RDH12, TTLL1, LRP2BP, SNRPN, CENPO, FOLH1, PER3, TMEM17, GMPS, ZWILCH, HMCES, HDAC11, EIF2B5, H1-10, RPS15, MAPRE1, POLR1G, SLC25A4, PLA1A, TBCCD1, OCIAD1, SIRT1, CBR4, TCF20, FXYD1, CCND2, GAP43, PTMS, GPR19, CFAP45, SPTBN1, GLRB, ALG3, SIN3B, SNU13, MLLT6, PRMT1, PPP5C, BCAS3, RYK, LRCH3, ADIPOR2, FAM43A, SENP2, KPNA1, TPRG1, KRIT1, NME5, PLEKHB2, ZNF639, SH3GL3, PANK2, PNKD, KIF20B, MIB1, C16orf89, PPM1L, KLF16, EHBP1, CAPS, KDM4B, RMP64, BCL2, APOBEC3C, STRAP, ASIC1, DELE1, EIF4G1, SOX2, RAD51D, CIDEC, BRCA1, XXYLT1, DENND2C, UBA5, CLINT1, PIK3C3, SAMD1, RAPGEF2, CFAP107, AKT1S1, THOP1, RNGTT, EIF1, SGPP2, EIF3J, POLR2H, ZNF148, TJP3, CPEB4, DNAJB11, MIER3, HPSE2, LPAR5, PDCD1, DOT1L, PITPNB, SHMT2, TACC1, TRA2B, TMEM61, MELTF, OAZ1, MAPK1, PPP1R2, TXN2, TRIM52, FBXO38, RNF7, PHB2, FOSL2, MSI1, CNOT9, NUDT17, EIF6, NEIL1, JPH1, COX6B2, UBLCP1, MGME1, FAM162A, MSL2, TMEM41A, MRPL51, RACGAP1, H2BC9, BAG4, DAZAP1, SRPRB, RBP1, PBX1, ANAPC7, RPS17, GSTO1, FBXO45, ACAD9, HMGXB4, PIGX, QTRT2, GM2A, NUMA1, DGKD, ARHGAP11A, RNF186, TOMM22, GPT, ZNF540, ADAM17, DNAJB13, ZC3H11A, ANK3, SNX25, CIP2A, KRT8, CIMIP1, SH3BP1, BLZF1, SNRPB, RBX1, YEATS2, MCM5, PHLDB2, KLHL24, OR5J2, USP53, ZNF207, TPI1, OR7A5, PCYT1A, PPAN, HOXC4, MPPED1, AKR1B10, GPRC5D, UQCRH, RSRC1, GCSAM, NFIX, TFRC, HNRNPM, PRR15L, NOP56, NAE1, AP2M1, PSME4, SH3GL1, CDC45, UHRF1, DNAJB2, RPL28, CYFIP2, MST1R, SNRPD1, SYNGR1, PPM1A, PES1, TM2D2, NPM1, WDCP, SPDEF, TRIM2, DNASE1, ELMOD2, ATP2C1, H2AZ1, TNFRSF13C, EHD3, LACTB2, CD3E, E2F1, APOBEC4, RSPH9, ALG1, THRB, SLC25A32, AP2S1, CYBRD1, ALAD, CLDND1, TEKT3, TRUB1, LTBR, RECQL, GALNT1, ELF3, GRB7, THUMPD1, MRPS30, NCBP2, LSG1, FHAD1, PDZK1, NCK1, ILF3, COLGALT1, FOXM1, PARL, APOL1, GSDMB, C3orf18, ADGRF5, SCGB3A1, PIGR, KLK13, TMEM144, OSBPL11, TTBK2, MTNAP1, FUT3, LILRA3, SLC44A4, MCM2, CYCS, BCL2L13, SRI, CLCN2, PNISR, POMC, CYP4V2, RPL39L, GAPDH, PARP3, RHNO1, ATP6V1C1, MAPK12, VSIG2, OTUD4, CDC40, PHF5A, DNAAF10, ASPM, MSS51, TLE4, BRF2, ALDH3B1, SPATA6L, FBXO22, BDH1, KCNJ14, RPH3AL, CHORDC1, OPA1, RPS24, BICRAL, LPP, CLDN1, FBXO27, PELO, RAB10, DDX39A, TFF3, IL6ST, MRPS12, IGSF11, ASXL2, SHOX2, CFI, SCHIP1, MLF2, RPL4, LONRF2, TP63, CMC2, MPHOSPH9, FOXL2, CDKN2D, RUNX2, KEAP1, TUBGCP4, STX12, NOTCH3, ACAP2, NLGN1, STK36, BDH2, TEKT2, PLEKHA2, TBL1XR1, MICAL3, SETD7, TNPO2, IGFL1, ATXN7, TEAD4, SLC1A5, ITGA9, SEMA4F, MCHR1, ADD2, KMT5A, ASH2L, DRG1, LMNB2, NOAZFP, FXR1, MB21D2, ACOX2, SACK1F, VAV1, ABHD18, ACP6, TIGD4, USP47, LCMT2, LMO7, ATF5, RAB33B, SFTA2, PPP4R3B, DENND3, PSMD11, BLM, ACTRT3, KAT6B, PRCP, CFAP65, BICD1, DAW1, ASF1B, SPP2, GFOD1, SEC24D, KLHL2, DENR, FAM149A, RFC4, TOPBP1, ECT2, PXYLP1, LTC4S, PRAME, DNALI1, DLG1, CD47, NTAQ1, MBD1, TMEM192, RGS17, CTDSPL2, NDUFA9, MRPL3, RANBP1, DIP2A, FETUB, ANPEP, PARP11, HDGFL3, RPS19, DSG2, RAD54B, ITGA5, CRKL, CAD, CORO1C, PCMTD1, PLXNA1, SREBF2, DR1, TM4SF4, RPL32, ETFDH, PRKCSH, ACTL6A, EIF5A, MYNN, RAD51AP1, ATP1B3, PIK3R4, MIEF1, XPO1, CMSS1, NRXN1, IARS1, C1orf87, YBX3, ITGA10, NMNAT3, ZFP2, ADCY3, GJB6, CDV3, TINCR, LSM4, KHSRP, RPS27A, ERCC1, USF3, HIPK2, CAPN3, KLK8, NPM3, ACTR2, CASP6, VPS8, POGLUT2, SKP2, RIOK3, CAMK2N2, MKRN3, POLQ, FSD1, BBX, GINS4, KIAA0319L, STAG1, A4GALT, ATP11B, A2ML1, MAPK9, GPBP1, ERBB3, C12orf60, HLCS, JAK1, GNB4, BNC1, ORC1, SMPD3, PSMD2, CBX6, CYP2U1, TOMM70, SDR16C5, SLCO1A2, TMEM45B, PHC3, BRD4, CAPN9, FAXDC2, TUBA4B, CNOT8, RPL35A, MBTD1, LRRC58, ANKFN1, PRDM2, UMPS, SBNO1, ADISSP, GJA5, UBA6, BLOC1S6, TIPIN, H1-3, CHAF1A, ENC1, ZNF471, STXBP4, FYTTD1, FBL, ANAPC4, WFS1, SHCBP1, TLN1, ERGIC1, CILK1, ABCF3, ATP10A, PWWP2A, S1PR5, KLK1, DIPK2A, GTF2H3, TCF3, CLTA, SORBS2, RTCB, OTX1, SPN, ZNF280A, GOLIM4, DST, RBFOX2, ABR, NUP62, TOM1L1, BRI3BP, NEK2, MVP, CRYBB3, NDNF, PRKCE, STAR, MN1, C1orf74, EIF4EBP1, ZNF44, PTTG1, C11orf16, SLC25A11, SMC4, HAUS6, ZNF556, EIF3K, TBXT, TMED6, SYNCRIP, DNAJC19, ZNF367, SELENBP1, PDXK, ARHGEF11, MSH6, CPM, CDC27, PHYHD1, SLC9A9, RELB, TFG, GFM1, SAE1, OSBPL5, MELK, HIF1AN, ZDHHC12, PAK2
